Source: Rummagene, which extracts columns of genes from supplementary tables. Genes are given as human symbols even where the study used another organism, and not in the table's order.

Genes (20): ANP32E CDC14B DAB2 DDAH2 EIF5A EPB41L4B H2AJ PHACTR2 PHF20 PMEPA1 RABEP1 RUBCNL SHANK2 SKIC3 TFAP2A TMCC1 TMF1 TXNDC9 WARS1 ZNF148
Column: v1.xml-Table_4-Gene_symbol

Paper: PMC2605660
